Paper: PMC8188185 (part 2 of 4)
Source: Rummagene, which extracts columns of genes from supplementary tables. Genes are given as human symbols even where the study used another organism, and not in the table's order.

Column: ADVS-8-2003897-s003.xlsx-Table_S11-Unnamed_7
Caption: performing differential gene expression analysis to identify the identity of each cell cluster (Table **S2**)  Supplemental Table 2  Click here for additional data file
Genes (1385): TOMM5, GADD45B, GAGE2D, JAGN1, H4C3, PSMD4, TSLIG1, ARL6IP1, UBE2S, HSPA8, RPL7A, SET, RARRES2, PIN1, SELENBP1, TUBB4B, NTMT1, PCLAF, APOC1, FOXO3, ARF3, PNPLA2, IFITM3, DCTN3, FGL1, RPL39L, SRSF6, RPL12, SAT2, ERO1A, TYMP, CD320, TXNDC17, TMEM248, EIF4A1, LAPTM4B, UQCRC1, ARGLU1, RPSA2, NDUFA13, CD9, FABP6, MYL6, EGLN3, TNNI3, HNRNPR, GHITM, ADM, ATP5PO, PLOD2, SAP18, RHOF, PARM1, COMMD6, HSPA4, GSTK1, BID, TM4SF5, ALDH2, CHCHD3, COQ10B, KLF4, UBE2B, CISD1, N4BP2L2, RABAC1, SSR4, ATP1B1, HCFC1R1, ETFB, FKBP3, ANKRD10, SON, TMED10, MTCH2, KLF10, RPL36AL, NUCB2, CMSS1, MICOS10, PLEKHJ1, IK, HMGB1, F11R, ZFP36, AIMP1, HSP90AA1, SRSF3, RACK1, RRAGD, TM9SF2, NPC2, RPL28, PRAP1, SMIM24, IGF1R, TMEM256, AKR1C2, C12orf57, ELF3, CMC2, AKAP12, CSNK2B, PRDX3, TCEA1, RPL7, PFN1, FXYD3, MT1X, DPY30, COA3, DMKN, AK1, EIF5AL1, AFMID, VPS29, RPS19, NOSIP, LAMTOR3, LAMP2, NDUFB2, PSMB3, ECH1, CYC1, SEL1L, CAMLG, DYNLT1, ZDHHC4, SLC7A7, SNRPD3, TIMP1, PEBP1, BRI3, MCUB, RAB1A, HRCT1, IMP4, SLC25A6, SSB, ITGB3BP, SLC39A1, LAMTOR1, NTS, ABHD12, OSTC, MVP, COX6C, FKBP4, ARF1, VPS28, OLA1, PPP2R2A, RPL31, HSPB1, PTTG1IP, PSMB6, DCXR, PLLP, INSR, TES, RPL10A, VKORC1, POLD2, RND3, EGLN1, RPSA, AUP1, NUDT1, MACROH2A1, KRT19, SCAND1, CA9, VMP1, FN1, SCCPDH, PET100, LMO7, SEC62, SKP1, COXFA4L2, NXPH4, TPI1, TCIM, MRGBP, RPS24, PLAUR, ZC3H15, DNAJB1, CNBP, PSENEN, HSPA1A, MCM7, BCAP31, SLC40A1, LDHB, NDUFB6, NHP2, IDI1, FBXL15, NDUFS2, ANAPC11, ATRAID, KLK1, PPDPFL, C2orf68, SNRPG, AP2S1, TMEM205, SEC61G, LSM5, LRPAP1, CHMP5, EIF3K, COPS6, C1orf122, CERK, PRMT1, PON2, RPL13, ETS2, CACYBP, EEF1B2, MRPL4, UQCRFS1, EIF6, PNRC1, TM9SF3, S100A16, AHCY, TMEM45A, PLK2, SUMO3, HMGA1, MYL12A, CENPH, UAP1, ERRFI1, RPLP2, NDUFA6, TRAPPC6A, CALU, LSM4, SPINT2, DAP3, SIGMAR1, ALDOA, BBC3, LDHA, FCGRT, ITGB1BP1, MALSU1, WFDC2, IER3, ATP1A1, NDUFA3, AURKAIP1, RHOC, TRAPPC12, CCNL1, TFDP1, ATP5MC1, FRMD4B, SLC6A6, JOSD2, ESD, UQCRQ, TF, CST11, ERCC1, PRDX5, NDUFAF4, CREG1, TMA7, RER1, CPD, CTSB, ATP5MC3, PCBD1, PSMA5, STK16, AZGP1, CHCHD1, GSTO1, SNRPD2, S100A11, SLC2A11, ERGIC1, ARL6IP4, MDK, TRAPPC1, UBE2V2, PDHA1, P4HB, ACTG1, TNNT1, TIMM13, ITM2B, ISOC2, SOWAHC, SERP1, PRAC1, PGC, NAT14, CSTPP1, STMN1, APOL1, ANXA1, PPIH, SERPINA12, S100A10, SUCLG1, DRAP1, NDUFAB1, RPL23A, S100A14, ALDOC, NAA38, IFITM2, SLC25A31, CMC1, IFI27, YWHAB, CCK, HTATIP2, CBX3, ARF5, EEF1A1, TSPAN8, TST, GLS, RAMP1, TMEM141, TMSB10, SDHC, SPINK4, MRPL14, MRPL22, APRT, NENF, GMDS, PLAAT4, PSMB1, MDH1, ETHE1, MRPL27, ATP5PF, STC1, RBM42, U2SURP, PDIA6, RPL4, CCT3, UBE2C, MUC5AC, MANF, CES2, MIDN, DPYSL2, GDF15, POLR2J, PSMA3, CNFN, YWHAZ, SNRPB2, RPS16, CDC42SE1, SPSB3, NSA2, MRPS34, PGLS, RPS25, PPP1R15A, CCDC124, BUD31, FTH1, SDC1, S100A4, METAP2, G6PD, DYNLRB1, NDUFB10, RBBP7, MRPL47, EID1, LPIN2, LSM7, RBP4, RANBP1, TNFRSF12A, RPL39, SAT1, SIVA1, CDA, FAM50A, XRCC6, SOX4, AMFR, UBE2K, H3-3A, FLNB, DPM2, RTN3, POP7, PRSS23, POLR2L, RPS7, YBX1, APOA4, AGT, POLR2I, GCSH, RPL27A, ATP5IF1, ALB, ERI3, DNPH1, MYL12B, TRIB1, TNS1, SRRM1, RPL36, GOLIM4, TRIB3, BEX3, PSMG3, GNG4, STUB1, B4GALT1, ERLEC1, ADI1, HLA-A, PPIB, TMED3, NME1, HAT1, PSMC5, LAMTOR5, FOSL2, CFH, HSP90AB1, POLR2H, MRPL24, ATF3, GADD45GIP1, CCNDBP1, SGMS2, DDIT3, TSTD1, ID1, DNAJA1, TBCB, KLF5, AKR1C1, ATP5F1B, BCL3, DGUOK, GLO1, MT2A, BCAT2, UXT, PGK1, MRFAP1, COX6B1, NRN1, FUNDC2, NAA10, IER2, PPP1R15B, BIRC5, KRT82, CYSTM1, PTGR1, H3-3B, BACE2, DDOST, ARPC2, RNH1, SNRPB, RPS19BP1, EIF3E, NUDT5, CBR1, C3, IFT25, FCGBP, NMB, SRM, TAPBP, KRT83, RPL5, NDUFA2, NR4A1, ME1, FLAD1, DTYMK, MAL2, GNG5, MRPS12, ANAPC16, PDIA3, RAC1, MT1A, GNB1, CCT8, TUSC3, BHLHE40, COMMD4, TAF10, CD70, HNRNPA3, PMF1, ARPC1A, HSPA1B, CD151, SLC2A1, EFNA1, UGP2, MGST3, NDUFS7, EIF1, LGALS3BP, CHURC1, SWI5, RPA3, MRPL2, NME4, COA5, TMEM45B, CA12, DDRGK1, UGDH, SSRP1, ZNF706, ATP5ME, ZFAND5, TMEM160, LGMN, COX5B, TESC, TRMT112, KDM6B, AKR7A2, PHLDA2, ARLN, MCL1, U2AF1, RPL3, IL32, PHPT1, JUN, MAF1, RBIS, HNRNPH1, CDH17, CDC26, RPS4X, JUND, PSMB5, COA6, SNRNP25, CKB, CANX, ITGB1, BCL2L1, CIRBP, PGP, TCEAL9, MAPK6, THAP4, TIMM50, UQCC3, RBM39, PPP1R1B, HLA-DQB1, VTN, MUC1, RPS3A, FGF19, TGIF1, PIGP, MRPL36, EIF5A2, ESYT2, RGS10, SNRNP70, PSME1, PEA15, CCL20, COPRS, IRS2, SCD, SLC67A1, LAPTM4A, TIMM9, SULT1A1, TUFM, BSG, RBM3, WDR11, MRPL57, GSTP1, SSBP1, VMA21, UBE2H, CENPN, CNIH4, PTPRF, MIEN1, FABP5, IRF2BP2, FKBP2, ACSL1, NDRG1, PSMB2, RAP2B, NDUFV2, MYADM, UFD1, ILF2, ELOB, SRI, BBLN, CDK4, EMP3, BLVRB, LEAP2, TMEM14A, HSP90B1, C11orf58, FDFT1, NDUFC2, RPL22L1, ATP5PB, SKA2, CCT4, LSM2, SNU13, BUD23, NOVA1, EBP, ATP5PD, SUMO2, MT1E, EIF4EBP1, ACO2, PSMA4, TK1, BCAM, TMEM147, KLF6, MCRIP2, CFB, PKM, WDR83OS, BOLA3, UBE2T, TECR, ADRM1, SEC11A, METTL26, RPS3, DNAJC15, ALDOB, STK11, NOP58, SNX3, CHLSN, GGH, NME3, SDHD, DGCR2, UGT2B11, PLAAT3, AP1S1, NDUFB4, WEE1, FTL, SLC12A2, AP3S1, MTDH, LY6E, TMEM70, CKS1B, RASD1, RPL8, ORM2, FKBP1A, BANF1, MRPL12, MTX1, DAD1, NDUFS8, ARPC3, CAV1, UGT2B15, SDF2L1, SIKE1, ARF4, CP, PSMB11, COA1, COPS9, LMAN1, NOP53, RPL18, CENPV, NDUFS6, CD63, UBC, PTMA, SLC3A2, ADIRF, ATP5MF, BEST1, CLTA, MRPS21, GET1, ATP5F1D, ETFA, TALDO1, HERPUD1, LSR, UBB, PA2G4, H2AC8, NQO1, LMBRD1, SNRPC, ITM2C, VCP, ZNF524, MIF, IGFBP4, ABCB1, HMGCS1, MAP1LC3B, CTNNB1, PPP1CB, SLC38A2, ZNF703, UBXN1, MICOS13, CTTN, PSMB9, NUDC, ZFAND6, CKLF, NUCKS1, GSTM3, TAGLN2, CALM1, KTN1, NUPR1, FAU, PDCD5, KRTCAP2, PPP4C, RBM8A, ANXA4, RPS21, CEBPB, AGR2, APOC3, YPEL5, DUT, CCDC107, ARF6, H2BC12, SSNA1, HSD17B2, BPIFB1, NDUFB9, HSPA5, HMGN2, RPN2, CD59, RRAS, RPS6, HACD3, GRHPR, SFPQ, FIS1, EIF1B, FIBP, UQCRH, RPS2, SEC11C, ITM2A, PDCD6, EBPL, C8orf82, FKBP11, S100A13, EML4, PSMD14, METTL23, UQCC2, CTSD, PIGR, HDAC2, PPARGC1A, EEF1D, MYDGF, TUBB1, MYH9, CXCL8, GPX2, NDUFB1, CENPW, RPL36A, TMEM123, TP53, TFF2, RNF7, APOA2, H1-10, PGD, FXYD5, IMPDH2, EZR, AFM, ATP6V1F, SDCBP2, DSP, MARCKSL1, CDKN1A, YWHAE, SLC6A8, CUTA, PLP2, C17orf75, ZNF511, NDUFB11, RPL37A, CFL1, RAB11A, ATP6V0E1, AKR7A3, MRPL43, PHB1, MRPS15, RHEB, GGCT, MDH2, TRAPPC11, GSTA1, CYB5A, BTF3, CLDN4, COX6A1, PPM1N, ASL, CDK2AP2, ORAI3, MSMB, EXOSC5, SDHB, TUBA1C, RPL35A, DNAJB9, NUCLEOLIN, RAB5C, DECR1, COX7C, CCT5, SLC16A3, MRPL42, TYMS, ORMDL2, RPL26L1, CFDP1, TMEM59, TPM4, DUSP1, RELA, GPX3, FOSB, NDUFA1, NDUFAF3, POLR1D, GC, BRD2, KRT18, MAP2K3, CHMP1B, IGFBP2, UPP1, MRPL18, EIF5, LMAN2, PPP2CB, FGA, BST2, ATP5F1C, SOD2, CYP2D6, LPCAT1, CENPM, PSMG2, KIAA2013, RRM2, TMEM176A, UBL5, SF3B5, PSMA7, TSC22D2, SQSTM1, NDUFS3, NAMPT, ELOC, RNASEH2C, UQCRB, UBR4, YOD1, OAZ1, EEF1AKMT1, MAOA, JOSD1, FXYD1, CDC37, SLIRP, SNRPE, NDUFB5, PLD3, SNRPD1, SARAF, TMEM14B, LSM3, EIF4A2, SERTAD1, AKR1B10, IGFBP5, CLU, SDHA, H2AZ2, DNAJC19, TAF9, IER5, RPL26, EPCAM, TMEM176B, HADHB, SLC39A4, ORM1, COX4I1, CD47, RPL35, NEDD9, TMEM106C, POLE4, RPS11, UBE2M, SH3BGRL3, C19orf81, SELENOW, RPL38, KRT10, AKR1B1, CCNI, SPINK1, RPLP0, RSRC1, ANGPTL4, HPRT1, CCT7, COXFA4L3, NDUFS5, IFNGR2, RPL32, CHPT1, C1orf56, ATP5F1E, SEC61B, GRN, SLPI, COMMD3, CST3, PSAP, IP6K2, SDF4, ZNF581, LDLR, CCN2, AMBP, FASN, ZC3H12A, PYURF, MRPS33, SUMO1, TXN2, EGLN2, RAD23A, JPT1, EGR1, PFDN6, TXNIP, CLEC11A, MRPL16, RUVBL2, NAP1L1, SDC4, CTDNEP1, LCN2, SUMF2, SELENOK, JUNB, MEA1, GSTA2, CLIC1, TMBIM1, KRT8, LGALS3, BIRC3, IDH1, SUB1, POMP, INSIG1, SLC25A5, SSR2, ECI2, PSMD7, EIF3G, HGD, ANG, TRAPPC4, SSR3, TUBB, EIF2S3, BAX, ZNF593, MRPS6, PUDP, RPS27L, ATP6V0B, USP53, TTC1, ZDHHC12, CES1, EIF2S2, CHCHD2, DSG2, ATP6V1G1, ALDH3A1, BRK1, MTCH1, TMEM120B, RPS20, RPL6, UQCRC2, CHMP2A, RPS12, TMED9, CTSS, ALKBH7, ECHS1, HSBP1, G0S2, TSC22D3, SELENOH, RHOA, PTTG1, ACP1, FAM162A, TPT1, DUSP5, FDPS, PTP4A1, ITGAE, REXO2, CKS2, SERPINB1, ZMAT5, GPX1, AGXT, RPS13, TTR, ENY2, RPLP1, BTG1, NFKBIL1, PARK7, RPL21, SQLE, NDUFA8, MRPL52, EFNB2, IAH1, KLHL21, AKR1A1, PHLDA1, RPL15, NFKBIA, H1-2, NDUFAF2, NDUFA12, ATP5F1A, PDHB, BEX1, SLC25A1, COXFA4, COX20, MRPL51, PSCA, RPS9, RSL1D1, RPS27, PNKD, NICOL1, ACTB, EPHX1, IGFBP3, CDC34, DUSP6, LSM10, RPS27A, IFI27L2, HNRNPAB, WTAP, RPS10, EIF5A, NOP10, OXLD1, SLC27A5, SF3B6, MYC, ACAA1, HINT1, RNF181, PABPC1, GCHFR, SELENOP, SERPINA11, EBNA1BP2, ALDH1A1, S100A9, PAFAH1B3, ATP5MJ, RPS18, POR, S100A6, CDC42, IDH3B, PRDX2, B3GNT5, ATF4, MRPS35, EDF1, SMIM7, TIMM17A, STOML2, MRPL23, MGST2, CYCS, ZNHIT1, YIF1A, NAXE, MLF2, TOMM7, NDUFV1, PAXX, GADD45A, GUK1, TSC22D1, ROMO1, HNRNPC, COX7B, SLC25A18, VDAC2, MARCKS, MKKS, SMIM30, ACOT13, COPE, RPS23, EIF3I, HEXB, HLA-C, UBXN4, RPAIN, PRELID1, PARD6B, ZNF207, PFDN2, H2AC18, PAG1, PSMA1, HES1, CLDN7, TPM3, NDUFV3, KCNK1, CIAO2B, PMAIP1, CST1, RAB40B, LRRC59, SCARB1, COX5A, DYNLL1, RPL30, HNRNPA1, P4HA1, VEGFA, NFE2L2, HMGN3, SLC25A3, CAPZA1, SOX9, HSPD1, INSIG2, GTF2H5, HSD17B10, MUC5B, MDM4, CHCHD10, SPCS1, DSTN, MRPL55, RBCK1, HSPE1, CAMK2N1, YTHDF2, POLR2K, TMED4, TKT, RPL10, PHB2, PSMB8, GAPDH, QSOX1, TSPO, ATP5MK, CCT2, APEX1, PERP, AKR1C3, RPS5, KCNK9, NASP, DDX18, SELENOS, ANXA2, EIF5B, BMP2, DDT, EIF3L, SERPINA1, PIH1D1, RAN, EFNA5, TMEM208, FBXO10, POLR3G, HMOX1, FBL, PRDX6, RAB17, RPL22, MRPL21, PTMS, ACADVL, MXD1, RNF128, DBI, TM4SF4, HNRNPDL, CCL14, UBA52, EIF4H, RTL8A, HIGD1A, GPI, CISD3, LGI4, HNRNPA2B1, PSMB7, CIB1, H4C8, RPS14, POLD4, ERP29, COX7B2, TBCA, PPIA, CALR, TUBA1B, RHOB, ISCU, CYP3A5, CALM2, TFF3, TPRKB, TSPAN1, PSMD8, SRP14, C2, HNF4A, TXN, DNAJB6, PSMC4, MZT2A, ENO1, APOA1, CSRNP1, TIMM10, PRDX4, TMSB4X, NDUFB7, ERGIC3, RNASEH2A, RBX1, APOE, CSTB, LAMB3, PSME2, TMED2, MRPS14, TUBA4A, UBE2L3, THOC7, TKTL1, TFF1, GPRC5A, COX8A, AK2, MRPL20, MRPL13, HLA-B, MGST1, LGALS4, MORF4L2, NANS, SNRPA1, NAA20, SERPINE1, SFN, HNRNPF, MFGE8, PRDX1, MKNK2, RPL19, YPEL3, H2BC5, C1QBP, ELOVL5, SELENOM, RPS26, GLRX, SNRPF, CXADR, TM4SF1, ERH, CEBPD, LYZ, ZFAND2A, B2M, SLC25A51, NDUFB3, NPW, EPHA2, CDKN2A, RPS8, NEDD8, SS18L2, SOD1, KRT81, NPM1, NDUFA11, RPL29, BNIP3L, SLC20A1, SLC25A39, PPP1CA, NEU1, PLXNB2, NUCB1, SYNGR2, ITIH2, TGFB1, OAT, METTL5, ADISSP, ZMAT2, S100P, GNAS

Column: ADVS-8-2003897-s003.xlsx-Table_S11-Unnamed_14
Caption: performing differential gene expression analysis to identify the identity of each cell cluster (Table **S2**)  Supplemental Table 2  Click here for additional data file
Genes (721): RPL3, FAM229B, SPINK4, CLDN4, CHID1, UBE2I, MSRB1, VAMP8, SQSTM1, HES1, TMEM61, PSMB3, TCEAL9, IER2, PFKP, XBP1, TMSB15B, DTYMK, CAMK2N1, UBE2C, CTNNB1, PERP, SERINC1, DYNLRB2, SBDS, SLC25A5, CEBPB, KCNK1, LDHA, TXNL1, TNNC2, TMEM54, MUC5AC, MIA, S100A6, ANXA2, B3GNT7, SNRPA1, CALM2, DCTN3, RAB11A, HSPA1A, SMIM24, SAP18, PSMB2, COPB2, PPP1CB, CAPS, TMEM59, PSMA7, UCP2, LGALS4, CAPG, RPP25L, RNH1, TRIB3, MYDGF, AKR1B1, AKR1C1, LGALS3BP, MUC5B, LMAN1, MSMO1, CDC42, PPDPF, MORF4L2, UFC1, SERINC2, MCU, TMEM68, SSBP1, PCSK1N, SDR16C5, ATG5, DPM1, SNU13, TFF2, PDCD10, CYB5A, STMN1, CSTB, WDR54, GTF2A2, TMED2, SEC11C, IL1R2, FOS, CHURC1, TOMM22, PSMC4, BRD2, WDR72, RHBDD2, DYNLT2B, MAP1LC3A, NDUFAB1, INSIG2, ESD, AGR3, SURF6, BRK1, FDPS, RNASE1, PPIA, CLDN7, GAS6, RPL22L1, TACSTD2, SLC35A1, TSPAN1, TWSG1, TOLLIP, SLC25A3, LSR, CARHSP1, MUC12, SDC4, EGLN3, S100P, SEC11A, HSP90AA1, MRPL47, RPL36AL, CNPY2, TM4SF1, SCG5, CAPN1, SLC67A1, PSMA1, TMC5, LGALS3, SFPQ, S100A4, CWC15, MCTS1, B2M, NENF, CCDC107, ECH1, HNRNPA0, TUBB, TKT, ISG20, FOXJ1, PDHB, PRSS8, SYNGR2, MORN2, DMKN, RPS29, AP2M1, HDHD3, CLU, EI24, PRDX4, CTNNBIP1, SELENOS, ITGB1, HSPA5, SMS, DNALI1, PHB1, ZSCAN16, MYL12B, TCN1, CST3, SOX4, S100A14, SLPI, CHMP1B, TMSB4X, MALL, RANBP1, PAIP2, FTH1, KRT10, EIF3F, TM9SF3, RNF5, PPP1R14B, H1-10, ANAPC13, MRPS28, NPM1, NICOL1, NDUFB11, EPCAM, OCIAD2, GSTK1, MID1IP1, NFKBIA, ANXA1, ID1, CFAP144, PLAC8, PSMC5, CLNS1A, ACSS2, XRCC6, TMBIM6, TMEM176A, RPS27, FABP1, ANG, TSPAN11, H1-2, PARK7, GRN, SLC50A1, FASN, INSM1, ETFRF1, NDRG1, TBPL1, KRT7, SRCAP, MZT2B, RTRAF, GCSH, KRT18, DHRS7, SPAG16, MVD, DPYSL2, SERPINB6, RAN, C12orf75, INSIG1, TIMP1, ANXA13, PLAAT3, RNASET2, RHOC, SLC3A2, BNIP3L, HACD3, DYNLL1, EBP, GGH, MRPL12, H3-3A, DNAJC7, LAMB3, BCAS2, PHLDA2, SF1, TMEM97, PSMB7, TUBB4B, SRRM2, S100A16, PSMD4, SPCS2, CIMAP3, IFTAP, SLC2A1, GOLM1, TOMM7, SERPINA1, RBM39, LDHB, EEF1B2, MT1F, EIF3K, EBPL, HSPD1, TALDO1, PSAP, RNASE11, ALDH3A1, RTL8A, TMED10, LPIN2, TUSC2, CIMIP1, NDUFS5, CCDC74A, ELAPOR1, ATP5F1B, GPI, RARRES1, DCAF13, AGPAT2, ZFTRAF1, KRTCAP3, KRT19, TSPO, ERG28, ERH, TDG, CDK2AP2, GAPDH, MAD2L2, CFAP65, GTF3C6, NMU, TFF1, GLRX, HMGB3, CAVIN3, GSN, C11orf86, RPL10, CTSE, GALNT1, RTF1, CXCL5, WFDC2, CTSC, COMMD6, ALG5, FIBP, EIF3E, BUD23, RGS16, NUDC, LMO7, ADIRF, DDX3X, HES6, ARF4, SQLE, CHMP5, MLF1, ARF5, NME1, PTGR1, MRPS34, RNF128, EIF1AX, LYZ, MANF, REG4, ATP5F1A, PGAM1, NPC2, SLC75A1, TMEM141, PI3, IFT57, HSP90B1, FDFT1, ASCL2, GNG4, SPTBN1, HMGCS1, ANXA11, CIB1, INO80C, HLA-B, ARLN, PCSK9, TFF3, CFAP90, SNRPB2, ITM2B, LAPTM4A, ORMDL2, ATF4, BMP4, MYL6, ITGA6, MFGE8, PQBP1, SCD, KLK12, IFT22, PRDX2, MARCKSL1, CDH1, TUBA1B, RPS21, NANS, CYC1, PSENEN, MDK, RBP1, TM4SF5, UBE2S, CCT3, SLC25A6, KIAA2013, BAD, CREB3, ATP5F1C, CTSH, CTBP1, PRDX1, MT2A, ARHGDIA, GSTP1, CD44, SDHC, PDIA4, SPA17, GPRC5C, PLP2, C1orf56, SMIM30, PGK1, SSR4, PSMD7, PKM, SDCBP2, HSPA8, KRAS, DDAH2, TMEM176B, QSOX1, IFI27, CTSA, PTMA, NDUFA8, NDUFB4, SKP1, PTPRF, EIF3I, SRP14, SULT1C2, CAPZA1, RPS4X, RALBP1, CEP15, CDA, CBX3, C1QBP, DHCR7, TESC, BAG1, CTTN, CFAP276, ACSL3, TPM2, HNRNPH1, EIF5A, C6orf132, PDE4C, TXNRD1, ARL2, RPL10A, RAB2A, POLR2H, COXFA4L3, TPI1, PTTG1IP, SH3BGRL3, FCGRT, ONECUT2, FGFBP1, MDH2, MT1X, SF3B5, RPL34, PPIL6, DNAL4, RBCK1, PSMG2, POLR2K, CXCL16, CFAP95, MAL2, PSMA4, EIF4E2, RBM42, IGFBP7, BTG1, CETN2, S100A10, IDI1, FA2H, MIMS2, VCF2, KLF6, SOX9, TOM1L1, CCT8, ALDH1A1, FABP5, NDUFS8, ASPH, SERPINA11, HPGD, NOP53, TUBA1C, CD46, HLA-C, EIF4E, RHOA, RAMP1, PSMD10, H2BC12, AOC1, TPPP3, SPINT2, SUMO2, SNRPD3, MMP28, IDH2, EIF4A1, OAS1, HSD17B11, PFDN5, TSPAN6, DECR1, PSMD13, CDH17, CACYBP, PSMD14, PGD, PIERCE1, BBLN, FAM162A, CMAS, FAM241B, ATF7IP2, S100A2, IER3, NEUROG3, MGST1, H3-3B, PLLP, ETS2, MLEC, ATP1B1, ELF3, DDIT4, TRIM28, UQCRC2, DNAJC15, CD81, RAB1A, ACAT2, ENO1, SRI, BLVRB, TAF10, GDF15, PRDX6, COX7A2, GLUL, NQO1, RBBP7, KRT81, CLIC1, LRP1, TUBA1A, BCL2L1, SRSF3, ACAA2, DEGS2, VCP, ASRGL1, SARAF, PTMS, HLA-G, PHGR1, ARF6, PPP1R7, AHNAK, METRN, HILPDA, EIF3L, P4HB, ALDOC, KIF9, CD59, SSU72, AGTRAP, MDH1, CD9, TUBA4A, ITM2C, ERP29, CD63, FXYD3, METTL27, TMEM41B, PRPS1, SEC61G, OAZ1, VDAC2, ATP5PB, LPCAT4, DNAAF2, ISCA2, MORN5, GON7, HSPA2, FLNB, HMGB1, RSPH1, LGALS1, PLOD2, UXT, IMPDH2, GPX1, PTP4A2, SMIM19, S100A13, CTSD, SAT1, PSME2, GANAB, PRXL2A, MGST2, RAB13, CA9, SUCLG1, FHL2, CISD1, TPRKB, PDIA6, SAR1A, PLEKHB1, MYL12A, TAF1D, TXNL4A, MRPL16, ZDHHC12, RABAC1, EIF3H, ERO1A, CD55, EIF3M, H2AJ, ACTR3, LCN2, ANXA4, MRPS18A, JUND, P4HA1, SMIM22, PET100, SMARCE1, TMBIM1, AGR2, NUTF2, NUDT5, STK16, STARD10, LRPAP1, SELENOW, PPP1CA, HSPBP1, ERGIC3, COX5B, CEBPD, SLC16A3, SCG3, PPA1, SERPINB1, PRSS3, TPD52, ATP5PD, TXNDC17, DSG2, TINAGL1, NDUFA10, HEPACAM2, LPIN1, ANXA3, ZNHIT3, KLF5, PKIG, CTSL, ARPC3, AKR1C3, CD74, SET, CFAP126, PEBP1, EIF4G2, SPMIP6, ATRAID, ALDOA, TAPBP, SNRPB, GCNT3, RNF181, HLA-A, ATP1B3, MRPL21, EPHX1, CLDN3, ATP5MC3, CFAP36, PPIB, MUC1, LAP3, GPRC5A, CLEC11A, ANXA10, MGST3, BRI3, DNPH1, RAB18, IGFBP2, GP2, TMSB10, APEX1, SPINT1, FUT2, DDOST, TSPAN8, HSD17B12, PIM3, SEC62, TCEAL8, HSD17B2, SPCS1, KRT8, PPA2, YIPF4, ZFP36L2, PSMB8, ZNF487, UBC, ANP32A, ETFA, FTL, FKBP2

Column: ADVS-8-2003897-s003.xlsx-Table_S11-Unnamed_21
Caption: performing differential gene expression analysis to identify the identity of each cell cluster (Table **S2**)  Supplemental Table 2  Click here for additional data file
Genes (277): ARL4A, TAF7, TUBA1B, GOLGA8A, CYBA, CALCA, GNL3, HNF4A, EIF5B, SLC38A1, KTN1, ARFGAP1, EIF3A, TUG1, POGZ, SREK1, SAT1, MTUS1, AGO2, LPIN1, PHF14, ZNF207, BTAF1, KPNB1, BRD9, SMC5, RIF1, TF, DDX21, PRRC2B, TSHZ2, CDV3, NDUFS2, PNN, AKAP9, NOL8, ASH1L, DDX18, GPBP1, CDCA7, HNRNPH1, SLC38A2, SNRNP70, RB1CC1, ILF3, PKN2, KAT2A, ATP2B1, SNTB1, VPS13A, KDM5A, ATF7IP2, TOP2A, EIF5A, N4BP2L2, ACAT2, LUC7L3, TPI1, ALB, EIF3I, PSMD4, FUS, NUP155, NENF, CELF1, ZNF638, BOD1L1, LRRC75A, RBM5, ASPM, CCT5, PUM3, UBR5, ZFTRAF1, GOLGA4, MSI2, TAF1D, NELFCD, APOB, IARS2, PPP1CB, NRDC, TCEA1, BCLAF1, KNOP1, SDC4, CPS1, TUBB4B, SOX4, PABPN1, SLC6A19, LAPTM4B, CEBPD, ZNF37A, MZT2B, IGFBP5, TFF2, APOA1, SQLE, FN1, BTG1, ID1, WDR6, SLC17A9, CCDC14, ENO1, SON, CHD6, DEK, TLE4, MPHOSPH10, NBPF10, TONSL, ATRX, MET, TCERG1, AHI1, FNBP4, PHGDH, CDC42SE1, DECR1, EML4, GTSE1, OGA, PMS1, CCT8, CENPF, SRSF10, EIF4A2, NT5C, KRT18, GAPDH, SORBS2, PSMA7, LDHB, HNRNPAB, PSMB6, LYZ, LRP6, NUFIP2, IGF2BP2, ANKRD11, MEIS2, PPP6R2, DDIT4, CTNNB1, APOE, RSBN1L, PLEKHA5, HSP90B1, UBXN4, NOP56, TENT5A, SRSF11, TRA2B, NCOR1, LRRFIP1, RHOT2, GGA1, PRMT1, AMFR, ATP1A1, VMP1, GLRX5, GOLIM4, WAC, BPTF, THOC2, PPP1R14B, WEE1, DCAF13, MTHFD2L, MTDH, RRBP1, GP2, PPIB, PRRC2C, URI1, FMO5, PSMB3, ERLEC1, SMAD5, CDC42, NPM1, GON4L, FAM133B, GPATCH4, APOA2, HNRNPL, EIF4A1, ATXN2, TTR, DDX17, ANKRD36C, NQO1, CHDH, PNISR, EIF3K, S100P, IMPDH2, EIF2S3, ANKRD36, PFDN1, B2M, XBP1, TIA1, PRPF38B, RBM39, PRPF40A, BRI3, ZRANB2, GCC2, UBE2G2, PRP4K, AKT2, LENG8, PHF10, TRAPPC1, ATP1B1, RBBP4, CCNL1, ITGA10, APOC3, UBE2S, POR, UPF2, CBS, HSPA4, HSP90AA1, HEBP2, CCNL2, PRDX1, CSPP1, C1orf56, NBPF15, TNRC6B, TTC3, TPR, SMCHD1, SET, MDM4, KRT10, CWF19L2, ADD3, WSB1, HELLS, PRR4, SRSF1, ESF1, ACADVL, BDP1, INSR, USP34, ANXA2, LRPPRC, DYNC1LI2, SUMF2, WTAP, JPT1, BRD2, RPS2, PTPRS, B4GALT1, H4C3, NKTR, PHIP, RNMT, HERC2, PCM1, SMC4, BAZ1B, PABPC1, PEG10, TUT4, AFMID, ARGLU1, CCAR1

Column: ADVS-8-2003897-s003.xlsx-Table_S11-Unnamed_28
Caption: performing differential gene expression analysis to identify the identity of each cell cluster (Table **S2**)  Supplemental Table 2  Click here for additional data file
Genes (311): TECR, MT-ND5, ANXA1, ASPH, MT-CO3, SSB, GAPDH, CALM1, POP5, RPS8, SUMF2, CANX, KRT18, SERPINA1, EIF5B, LUC7L3, RCN2, EIF3L, TXNDC12, IER2, ORMDL2, RASSF3, SRPRB, CALR, SON, DAD1, ITM2B, H3-3A, PTMA, ARPC3, ATP5PD, NDUFV2, HSP90AA1, SNRPC, AFMID, MAFG, SRSF10, GNL3, REEP5, GDF15, RPL12, TUBA1C, KRTCAP2, SLC3A2, SLC25A6, AIMP1, APOA1, DDX3X, NTS, ACOT13, MT-CYB, TM4SF1, TMBIM6, GGH, MDH1, FTL, ZFTRAF1, NPM1, RPN2, TMEM59, PPP1CB, PKM, EIF4A2, RABAC1, RPL10, SAP18, SPCS2, SLC67A1, MAT2A, SH3BGRL3, AKR1C1, PRPF38B, PGP, PRDX1, RPL15, DEK, ATP5F1C, EIF3E, EPHX1, PAXX, RPS3, NME3, UBC, RPS18, ANXA2, UBE2S, ESF1, PCBP2, FAM50A, CTSD, ATP5PO, RPL21, LAPTM4A, TRABD, CCT8, CD164, CST3, GSTK1, CSKMT, PSMB3, SEC22B, TSPAN8, PNISR, NQO1, MT-ATP6, TMEM50A, AKR1C3, HSPD1, FAM162A, HSP90B1, ASGR1, CCT3, NUCLEOLIN, RPL7A, PSMA4, PPP1R14B, SET, SEC61G, TAF10, MT-ND3, YWHAE, PCMT1, RPL13, ZRANB2, SPCS3, TMCO1, MT-ND4, SKP1, CAPZA1, HLA-A, APOC1, CHP1, FDPS, CKS2, GLRX2, RPL13A, CDC42, MANF, ARL4A, MT-ND2, LGALS4, HMGA1, ACP1, CCT7, BRI3, CYCS, B4GALT1, TMED9, RER1, PON2, ILF2, PHF14, CHCHD1, CCT2, PSMD4, IAH1, DDIT4, SF1, PHKG1, NPC2, TOR1AIP2, SAR1A, TFF1, RPS3A, EEF1A1, FTH1, NOP53, EMP3, SSR4, SLC39A4, TALDO1, ARF6, DSTN, AHI1, XBP1, TAF1D, SPP1, PDIA6, LDHA, AKR1C2, EMC3, TPM2, YBX1, SNRPB2, LGALS1, P4HB, ERH, TMED10, RPLP0, NASP, H4C3, MVD, IDI1, PRDX4, ATP1B1, HSPA8, UBE2C, SLPI, UQCRB, RRBP1, LENG8, ARGLU1, UBB, ALB, ERP29, MT-CO1, UGT1A1, WTAP, SAT1, VDAC3, HBA2, N4BP2L2, SOD1, ALG3, ELF3, BSG, RPSA, SDHB, MDH2, B2M, RPS2, HNRNPH1, FKBP2, SRRM1, PSMA7, LRRC75A, S100A10, TUBB4B, PSMA3, PLLP, PTGR1, PUF60, CRIPT, TKT, SQSTM1, TMEM205, TFPI, CBX6, CWC15, TUBB, MRPL47, KRT8, ACADVL, S100A11, PPIA, NT5C, GOLIM4, SEC62, PSMB1, ANKRD11, SRSF6, ATP5F1B, NNMT, MRPL32, CISD1, RACK1, AGR2, TRA2B, ETFA, CDC42SE1, AKR1B10, MYL12B, ZC3H15, ID1, PNN, PA2G4, MUC5B, VMP1, CAMK2N1, FUS, APLP2, NKTR, SFN, ENO1, NME1, DNAJA1, EIF5A, HSP90AB1, PFN1, CD63, C1orf56, ATP5MJ, CYBA, NOC2L, RALBP1, CTNNB1, FOS, HNF4A, RPL3, PSAP, CYP4F3, ANXA11, PRDX2, CES1, MSMO1, STIM2, MT-CO2, ALDH1A1, ARPC4, NUDC, MGST1, NDUFB9, SRSF11, RTN3, DUSP1, LSM3, PSMB4, MT-ND1, UBE2T, DDX17, CCT6A
